Paper: PMC8236844
Source: Rummagene, which extracts columns of genes from supplementary tables. Genes are given as human symbols even where the study used another organism, and not in the table's order.

Column: fimmu-12-701550.nxml--Gene
Caption: Nine novel variants in six genes were identified, each in a single individual ( **Table 2**)  Novel protein-altering variants in sporadic ALS casesGOT2HAAOKYNUMAOATPH2WARS
Genes (6): GOT2, HAAO, KYNU, MAOA, TPH2, WARS1
